Paper: PMC11948085
Gene lists read by software from the paper's tables and supplementary files (Rummagene). Names were converted to human gene symbols, whatever the organism studied; row order is not kept.

Column: CAM4-14-e70783.nxml-TABLE_1-Target
Genes (15): SOX9, NPC1L1, SREBF2, PCSK9, FUT2, EBP, ATG7, SREBF1, DHCR24, LPCAT1, SRSF3, FDFT1, MED15, HMGCR, SQLE
